Gene lists read by software from the paper's tables and supplementary files (Rummagene). Names were converted to human gene symbols, whatever the organism studied; row order is not kept.

Genes (8): TSC2, TP53, CDK6, CDK4, PTEN, CDKN2A, CCND1, ATM
Column: Table2.DOCX-0-Supplemental_Table_2A_The_detection_rates_for_each_gene_in_the_P53_pathway
Caption: Click here for additional data file

Genes (6): TP53, APC, CCND1, SMAD4, MYC, CTNNB1
Column: Table2.DOCX-1-Supplemental_Table_2B_The_detection_rates_for_each_gene_in_the_Wnt_pathway
Caption: Click here for additional data file

Genes (15): ARAF, RAF1, KRAS, MTOR, ERBB3, ERBB4, MAP2K1, HRAS, ERBB2, NRG1, AKT1, MYC, PIK3CA, BRAF, EGFR
Column: Table2.DOCX-2-Supplemental_Table_2C_The_detection_rates_for_each_gene_in_the_ERBB_pathway
Caption: Click here for additional data file

Paper: PMC9932204
